Source: Rummagene, which extracts columns of genes from supplementary tables. Genes are given as human symbols even where the study used another organism, and not in the table's order.

Genes (339): HLA-E, TMEM233, XBP1, CA2, KLF10, TSC22D1, ARHGAP29, HSPG2, RHOC, GJA1, PLK2, JMJD1C, CD9, GNAQ, TFF3, RDX, NRN1, CAVIN1, CD2, CST3, IGFBP3, SELENOW, APOLD1, VIM, ACE, TSPAN7, FOS, ALOX5AP, RNASE1, HBEGF, PCSK5, KCTD12, RND1, ELK3, SOX7, CCND1, FYB1, GPR183, PRCP, RAC1, FCGRT, HEY1, NHERF2, TGM2, COL4A1, CD34, DUSP6, FCN3, EMCN, SLC2A3, FKBP1A, POMP, IFITM3, YBX3, TNS2, S1PR1, STOM, CD79A, SAMSN1, ICAM1, MYCT1, NPDC1, LUZP1, GUK1, JAM2, CD93, GADD45B, HLA-DRB1, EGR1, DUSP1, BST2, EZR, DOCK9, KLF2, RAB11A, RAC2, ADGRL4, COL4A2, MGP, ARL15, TMEM255B, NFIB, RGS1, ID3, SNX3, FBLN2, ESM1, GNG11, HLA-DQA1, ITM2C, CALCRL, SOCS2, CD52, NAA38, EMP1, SAT1, STAT3, MTUS1, APP, IL7R, HEG1, PECAM1, ABL2, ID1, TYROBP, AIF1L, SERTAD1, IFI27, S100A10, MEF2C, APOC1, CXCR4, BMPR2, CD320, LMCD1, CYTIP, FLT1, SSR4, EMP2, MMP2, NRP2, BIRC3, DHRS3, WWTR1, ITM2B, KLRB1, FAM107A, ETS2, HYAL2, TACC1, ADM, LMNA, CD81, GIMAP4, RAB13, MYL9, FBLN5, TP53I11, TCIM, LTB, IVNS1ABP, TM4SF18, ATP1A1, CALM1, JUND, CTNNB1, TCF4, CD37, ZFP36L1, LIMCH1, CCNL1, SPTBN1, TJP1, CD3E, RAMP3, CAV1, SWAP70, CAVIN2, CD59, RBP7, PLVAP, CYYR1, ERG, ADGRF5, CXCL8, TMSB10, DIPK2B, SH3BP5, PTPRC, TIMP3, IFITM2, CD53, RAMP2, RGS2, S100A4, SPRY1, DERL3, SLC25A37, SPARC, PCDH17, IL6ST, YWHAE, MGLL, TNFSF10, IRF1, DLL4, SPARCL1, LSP1, ITGB2, AIF1, LEPROT, GJA5, CLEC14A, PLXND1, APLP2, PODXL, HES1, TAGLN2, MYL12B, ITGA6, MECOM, ESAM, ITM2A, CDH13, MALL, G0S2, CCL4, CD151, THBD, S100A13, FDPS, EHD4, WSB1, MGST2, BCAM, PTPRM, APOA2, IL2RG, ZFP36, MAST4, CDC37, BTNL9, EPAS1, ANXA2, IER2, ECSCR, CDKN1A, COL15A1, SNAI1, INSR, GIMAP1, PLPP3, RHOB, TXNIP, FILIP1, NDRG1, HCST, CXCL12, IL33, ZEB1, GIMAP7, CNN3, HLA-DRA, NOTCH4, MARCKSL1, NCOR2, PLCG2, NOSTRIN, CAPZA2, GASK1B, KDR, SOCS3, DDIT4, NRP1, PLPP1, ENG, NFIA, HP, ADAM15, ICAM2, FKBP11, LYZ, CD3D, ROBO4, NKG7, TIMP1, A2M, LDB2, CCL14, VAMP5, CDH5, EGFL7, CAVIN3, SEC14L1, DEPP1, SYNPO, ZBTB16, JUNB, PDLIM1, CLDN5, TM4SF1, TAX1BP3, SERPINB6, AQP1, UTRN, SOX17, RGS3, EDNRB, ARL2, LAMA4, SERPINA1, CCL5, CD44, TIE1, GNAS, CD69, DDX3X, EFNB2, FAM167B, GRB10, PTPRB, LPAR6, PALMD, JAG1, KLF4, CCDC85B, CRIP2, TMEM204, PDGFD, IL3RA, BEX3, DNASE1L3, GSN, IGFBP4, CD48, EFNA1, TMEM88, TNFRSF10D, FABP4, MMRN2, S100A16, FOSB, GZMA, CORO1A, VWF, PIK3C2A, PLAAT4, MT1X, MIDN, IPO11, JCHAIN, TGFBR2, SEMA3G, PTPRG, STC1, GNAI2, FSCN1, MZB1, SRP14
Column: pone.0331580.s001.xlsx-Supplementary_Tables_S1-S1Table_The_differentiation-related_genes_DRGs_for_subgroup_I

Genes (246): RHOB, AIF1L, ITGB2, SWAP70, CALM1, NOTCH4, HLA-E, IL6ST, FABP4, SOX17, JMJD1C, GRB10, S100A10, HEG1, SAT1, SLC2A3, CCL14, LMCD1, MALL, MARCKSL1, GNAS, EPAS1, GIMAP4, ANXA2, DIPK2B, APOC1, SNAI1, NHERF2, ELK3, FOSB, SOX7, SPARC, TNFRSF10D, JUNB, TP53I11, CDKN1A, SPARCL1, DOCK9, PTPRG, IVNS1ABP, FKBP11, CD81, CD69, RGS2, ETS2, TAX1BP3, CAPZA2, TMEM233, TJP1, CALCRL, ZFP36L1, CD53, HES1, NKG7, CNN3, FDPS, MGP, PCDH17, BTNL9, IPO11, EDNRB, ZFP36, PRCP, CD151, ATP1A1, DLL4, TIE1, KLF4, DUSP6, VIM, ESAM, TNFSF10, ICAM2, LAMA4, AIF1, EHD4, VWF, LIMCH1, S100A4, MT1X, HEY1, VAMP5, G0S2, CDC37, ITM2C, RAB13, CD320, HP, FAM167B, SSR4, BCAM, DDX3X, ARL15, PDLIM1, SNX3, ESM1, RAMP2, S1PR1, ID3, SH3BP5, CD59, LMNA, RBP7, PLK2, PLCG2, COL4A2, ACE, IL7R, TAGLN2, JUND, BIRC3, LYZ, SRP14, BMPR2, TGM2, ID1, RGS1, EGR1, CYTIP, CCL5, KLF2, A2M, TMEM88, RAB11A, WSB1, MTUS1, IFITM2, DUSP1, CTNNB1, TYROBP, EMCN, MAST4, PTPRM, HSPG2, ROBO4, ARL2, JCHAIN, KLF10, PECAM1, ERG, CD34, POMP, DDIT4, LTB, EFNA1, STOM, GSN, HYAL2, CD3E, FCN3, S100A13, CAV1, PLPP1, ITGA6, CLEC14A, PLXND1, RAC1, CYYR1, NFIA, TNS2, IGFBP4, SEMA3G, MMRN2, EFNB2, FLT1, STAT3, ADM, DNASE1L3, CDH13, SOCS2, ARHGAP29, THBD, MEF2C, MYCT1, STC1, LDB2, MYL12B, FOS, MECOM, TSPAN7, IFITM3, TM4SF18, RAMP3, KDR, SLC25A37, RHOC, PLAAT4, FKBP1A, TM4SF1, IL3RA, RNASE1, CRIP2, PCSK5, GASK1B, PLVAP, GJA5, KCTD12, CA2, TMSB10, RND1, IL33, CXCL12, LUZP1, SERPINB6, JAG1, TXNIP, CD93, EGFL7, CCL4, ENG, GADD45B, GUK1, ITM2A, MGLL, SOCS3, TCF4, FBLN5, S100A16, FCGRT, DERL3, SERTAD1, KLRB1, ADAM15, HBEGF, HLA-DQA1, CCDC85B, CD48, APOLD1, GJA1, SAMSN1, COL15A1, PODXL, GPR183, PLPP3, ECSCR, ZBTB16, FILIP1, FAM107A, PTPRB, NRP2, ABL2, IER2, COL4A1, NDRG1, PTPRC, IGFBP3
Column: pone.0331580.s002.xlsx-DEGs-S2_Table_The_ECs-related_predictive_genes_in_the_TCGA_cohort

Genes (27): SOCS2, ADAM15, RAMP3, RAB13, ANXA2, DNASE1L3, LPAR6, LUZP1, KLRB1, MARCKSL1, SWAP70, NDRG1, UTRN, HBEGF, NRP1, TAGLN2, EMCN, DDX3X, PCSK5, RAC1, IPO11, CTNNB1, FKBP1A, FDPS, MECOM, CNN3, S100A10
Column: pone.0331580.s002.xlsx-DEGs-Unnamed_1

Genes (24): FKBP1A, SOCS2, ANXA2, DNASE1L3, CTNNB1, RAC1, MECOM, RAB13, EMCN, HBEGF, S100A10, IPO11, FDPS, SWAP70, ADAM15, DDX3X, PCSK5, LUZP1, KLRB1, CNN3, TAGLN2, NDRG1, MARCKSL1, RAMP3
Column: pone.0331580.s002.xlsx-DEGs-Unnamed_2

Paper: PMC12440173
